Paper: PMC6116544
Source: Rummagene, which extracts columns of genes from supplementary tables. Genes are given as human symbols even where the study used another organism, and not in the table's order.

Column: 13075_2018_1695_MOESM1_ESM.docx-0-Marker
Caption: Lakes, NJ, USA. Monoclonal antibodies used for flow cytometry experiments are listed in Table S**1**  Table S1. Antibodies used for flow cytometric analysis. Figure S1. Gating strategy for whole blood staining. Figure S2. Gating strategy for cytomegalovirus (CMV) lysate-stimulated peripheral blood mononuclear cells (PBMC). (DOCX 687 kb)
Genes (11): CD4, CX3CR1, TBX21, CCR4, CD28, CCR6, IL10, CXCR3, CD40LG, IL5, IL2
